Gene lists read by software from the paper's tables and supplementary files (Rummagene). Names were converted to human gene symbols, whatever the organism studied; row order is not kept.

Genes (6): RET, SLC24A4, RIN3, GOLGA5, NDUFB1, LGMN
Column: pgen.1004423.s029.docx-0-Unnamed_1
Caption: reduced expression in the osteoporotic group relative to the control group [P = 2.7×10−3, (**Table S13**]  Comparison of transcript levels between healthy and osteoporotic women. Transcript log2 signal levels expressed from genes ±250 Kb of rs754388 were compared between postmenopausal osteoporotic women with fracture and healthy controls using students T-test. Transcripts with maximal log2 signal values below 4 were excluded. (SD) = Standard deviation and (P) = P-value.(DOCX)  Click here for additional data file

Genes (15): ZBTB40, CCDC34, CSRNP3, EYA4, TNFRSF11B, TNFSF11, NCOA7, SLC24A4, PIGN, ING3, CPED1, LAMC3, SCN1A, KCND2, WNT4
Column: pgen.1004423.s026.docx-0-Unnamed_4
Caption: association analyses resulted in the attenuation of the majority of our top association signals (**Table S10**)  Top SNPs associated with bone mineral density of the total-body less head, lower limb, upper limb and skull after conditional meta-analysis. (TBLH-BMD) = total-body less head BMD, (LL-BMD) = lower limb BMD, (UL-BMD) = upper limb BMD, (SK-BMD) = skull BMD, (GENE) = closest gene, (POS) = position in the genome based on hg18, (EAF) = effect allele frequency, (β) = estimates of effect size expressed as adjusted SD per copy of the effect allele (EA), (SE) = standard error of β, (P) = P-value, (I2) = Cochran's Q statistic evaluating heterogeneity and (P HET) = evidence of heterogeneity. *Sample sizes used for SK-BMD genome-wide meta-analysis. Locus specific multiple testing correction thresholds as calculated by SNPSpD for SNPs in LD are as follows: 1p36.12 (P≤7.5×10−5), 2q24.3 (P≤4.7×10−5), 6q22.32 (P≤7.2×10−5), 6q23.2 (P≤8.9×10−5), 7q31.31 (P≤1.2×10−4), 8q24.12 (P≤4.7×10−5), 9q34.11 (P≤9.4×10−5), 11p14.1 (P≤1.1×10−4), 11q13.2 (P≤6.3×10−5), 12p11.22 (P≤4.1×10−5), 13q14.11 (P≤3.7×10−5), 14q32.12 (P≤4.5×10−5) and 18q21.33 (P≤4.1×10−5). **Please note that PTHLH is also located at the 12p11.22 locus containing KLHDC5 and RSPO3 is also located at the 6q.22.32 locus containing CENPW. FAM3C and CPED1 are also located at the 7q.31.31 locus containing WNT16.(DOCX)  Click here for additional data file

Genes (63): DCDC1, DHH, ZBTB40, JAG1, RPS6KA5, LIN7C, FMN2, MPP7, TNFRSF11B, LEKR1, INSIG2, ABCF2, NTAN1, GALNT3, CDKAL1, ANAPC1, TNFRSF11A, KLHL42, MARK3, PTX4, MIMS1, AKAP11, STARD3NL, PKDCC, CPED1, WNT4, KCNMA1, ARHGAP1, XKR9, LRP5, SOX9, SP7, MEF2C, CPN1, NME8, HROB, SPTBN1, HOXC6, RSPO3, MBL2, SOST, SOX6, AXIN1, EYA4, WNT16, MEPE, IDUA, ERC1, MAPT, DNM3, WLS, CTNNB1, FAM9B, TMEM263, CYLD, SALL1, CCDC170, USF3, GPATCH1, FOXL1, SUPT3H, FUBP3, SMG6
Column: pgen.1004423.s024.docx-0-Unnamed_2
Caption: 26 with UL-BMD and 26 with SK-BMD (versus an expectation of 3.3. per phenotype) (**Table S8**)  Comparison of published BMD SNPs with results from the total-body less head, lower limb, upper limb and skull BMD GWAS. (LS-BMD) = lumbar spine BMD; (FN-BMD) = femoral neck BMD; (F-BMD) = forearm BMD; (TBLH-BMD) = total-body less head BMD; (LL-BMD) = lower limb BMD; (UL-BMD) = upper limb BMD; (SK-BMD) = skull BMD; (POSITION) = location in the genome based on hg18; (GENE) = closest gene; (PMID) = accession number of the publication in Pubmed from which the summary statistics were obtained; (EA) = effect allele; (EAF) = effect allele frequency; (β) = estimates of effect size expressed as adjusted SD per copy of the effect allele (EA); (SE) = standard error of β and (P) = pvalue; We failed to obtain estimates for: rs9287237 (1q43, FMN2); rs7017914 (8q13.3, XKR9); rs7851693 (9q34.11, FUBP3) and rs5934507 (Xp22.31, FAM9B) as they were not imputed in the GEN-R dataset. Note for rs9287237* (FMN2) and rs271170* (LOC285735/EYA4) the summary statistics were obtained from a study performed by Patenoster et. al. 2013 and represent the effect sizes and evidence of association for these SNPs with volumetric trabecular (LS-BMD column) and cortical BMD (FN-BMD column).(DOCX)  Click here for additional data file

Paper: PMC4063697
